Gene lists read by software from the paper's tables and supplementary files (Rummagene). Names were converted to human gene symbols, whatever the organism studied; row order is not kept.

Genes (126): ABCC3, ACTN4, ADAM10, AGO2, AGR2, AHR, AKT1, ALDH1A1, ANXA1, ANXA5, ARHGEF12, ARRB1, CDH1, CEACAM1, CEACAM5, CEACAM6, CEMIP, CLDN7, CRK, CTNNB1, CTNND1, CUL4A, CUX1, CYP1B1, DDR1, ECT2, EML4, EPB41L5, EPCAM, EPS8, ERBB2, ESRP1, ESRP2, ESRRA, F11R, FAM3C, FASN, FERMT1, FHL2, FSCN1, GAPDH, GDF15, GLO1, GOLM1, GOLPH3, GPI, GRHL2, GSN, HDAC4, HK2, HMGA2, HMGB1, HMOX1, HOOK1, HPGD, IDH1, IDH2, IL18, INPP4B, IRF6, ITGA2, ITGA6, ITGB4, ITGB6, JAG1, KLF5, KRT18, LAMC2, LIMA1, LRRFIP1, LYPD3, MACC1, MAP2K1, MAPK3, MARVELD3, MET, MGLL, MSI2, MST1R, MTDH, MUC1, MYD88, NCOA3, NDRG1, NFKB1, NMI, NUBPL, NUMB, PAK1, PDCD6IP, PEBP1, PEG10, PFN2, PGRMC1, PITPNM1, PKP3, PLA2G4A, PRDX1, PRKAA1, PRKCA, PRKCQ, PRSS8, PRUNE1, PTPN6, RAB43, RELA, RHOA, ROCK1, ROCK2, RPS6KB1, S100A2, S100A4, S100A6, S100P, SCIN, SETD7, SLC2A1, SOX9, SQSTM1, SRC, SRI, ST14, STK26, TBL1XR1, YWHAG, YWHAZ
Column: mmc1.xlsx-Sheet1-EZR; mmc2.xlsx-Sheet1-EZR

Genes (1008): ABCB1, ABCC3, ABCG2, ACKR4, ACTA2, ACTG2, ACTL6A, ACTN4, ACVR1, ADAM10, ADAM12, ADAM17, ADIPOQ, ADM, AFAP1L2, AGER, AGO2, AGR2, AGTR1, AHR, AJAP1, AJUBA, AKT1, AKT2, AKTIP, ALAD, ALDH1A1, ALDOB, ALK, ALX4, AMHR2, ANG, ANGPTL4, ANPEP, ANXA1, ANXA2, ANXA5, APBB1, AQP3, AQP5, AQP9, AR, ARHGEF12, ARHGEF2, ARMC8, ARRB1, ART1, ASCL1, ASCL2, ATM, ATP5MK, ATXN1, AURKA, AXIN1, AXIN2, AXL, BAG3, BATF2, BBC3, BCL2, BCL2L1, BCL6, BDNF, BHLHE40, BIRC2, BIRC5, BMI1, BMP2, BMP4, BMP6, BMP7, BOP1, BRAF, BRCA1, BRD4, BRD7, BRF2, BRMS1, BSG, BTBD7, BTRC, C5AR1, CA9, CAMK1D, CAPNS1, CAPZA1, CARD10, CAV1, CAVIN1, CBLB, CBR1, CBY1, CCL18, CCL19, CCL2, CCL20, CCL21, CCL22, CCL25, CCL3, CCL5, CCN1, CCN2, CCN5, CCN6, CCNA2, CCND1, CCND2, CCNDBP1, CCNG2, CCR2, CCR5, CCR6, CCR7, CCR9, CD14, CD151, CD24, CD274, CD36, CD44, CD63, CD82, CDC42, CDH1, CDH11, CDH13, CDH2, CDH5, CDK14, CDK3, CDK5, CDKL2, CDKN1A, CDKN1B, CDKN2A, CDX2, CEACAM1, CEACAM5, CEACAM6, CEBPA, CEBPB, CEMIP, CEP164, CERS6, CFTR, CIP2A, CIRBP, CKS2, CLDN1, CLDN4, CLDN7, CLK2, CLU, CMTM8, CNTN1, COL8A1, COL8A2, CPEB1, CREB1, CREBBP, CRIM1, CRIPTO, CRK, CRKL, CRMP1, CRP, CRYAB, CSF2, CSK, CSNK2B, CSPG4, CTBP1, CTHRC1, CTNNB1, CTNNBIP1, CTNND1, CTSL, CTSZ, CUL3, CUL4A, CUX1, CX3CL1, CXCL12, CXCL13, CXCL14, CXCL16, CXCL5, CXCL8, CXCL9, CXCR2, CXCR4, CYB5R1, CYP1B1, CYP3A5, CYP4Z1, CYP7B1, DAB2, DAB2IP, DAPK1, DCLK1, DDR1, DDR2, DDX5, DICER1, DKK1, DKK3, DLX2, DLX4, DNAJB6, DNMT1, DNMT3B, DVL2, DYRK2, E2F1, ECT2, EDN1, EDNRA, EED, EEF1D, EFEMP1, EFNB2, EGF, EGFL7, EGFR, EGLN3, EGR1, EHD1, EHD2, EHMT2, EIF2AK3, EIF2S1, EIF3I, EIF4E, EIF4G1, EIF5A, EIF5A2, ELAVL1, ELF5, ELK1, ELK3, ELL3, ELSPBP1, EML4, EMP3, ENG, ENO1, EP300, EPAS1, EPB41L3, EPB41L5, EPCAM, EPHA2, EPHA4, EPHA8, EPHB2, EPHB3, EPO, EPS8, ERBB2, ERBIN, ERF, ERG, ERN1, ERRFI1, ESR1, ESR2, ESRP1, ESRP2, ESRRA, ESRRB, ETS1, ETS2, ETV1, ETV4, EXOC4, EXOC7, EZH2, EZR, F11R, F2, F2R, F2RL2, F3, FAM3C, FAS, FASN, FBLN1, FBLN5, FBP1, FBXO11, FBXO45, FBXW7, FCN2, FERMT1, FERMT2, FGF1, FGF19, FGF2, FGF9, FGFR1, FGFR2, FHL1, FHL2, FHOD1, FKBP5, FLNA, FLOT2, FLT1, FMR1, FN1, FOSL1, FOXA1, FOXA2, FOXC1, FOXC2, FOXJ2, FOXK2, FOXM1, FOXN1, FOXN3, FOXO1, FOXO3, FOXO4, FOXP2, FOXQ1, FOXR2, FRAT1, FSCN1, FSCN2, FSHR, FST, FSTL1, FURIN, FUT4, FZD2, FZD7, G3BP1, GAB2, GAPDH, GATA1, GATA3, GATA6, GDF15, GEMIN2, GH1, GIPC2, GJB1, GJB2, GKN2, GLI1, GLI2, GLIPR2, GLO1, GLRX, GLS, GLS2, GMNN, GNA13, GOLGA2, GOLM1, GOLPH3, GPC3, GPI, GPR32, GREM1, GRHL2, GRIN1, GRN, GSK3A, GSK3B, GSN, H2AX, H2AZ1, HAND1, HAS2, HAVCR2, HBEGF, HDAC1, HDAC2, HDAC3, HDAC4, HDAC5, HDAC6, HDAC8, HDAC9, HDGF, HES1, HGF, HIC1, HIF1A, HINT2, HIP1, HIPK2, HK2, HMGA2, HMGB1, HMGB3, HMOX1, HNF4A, HNRNPAB, HOOK1, HOXA10, HOXA13, HOXA9, HOXB13, HOXB7, HOXB9, HOXD9, HPGD, HPSE, HRAS, HRG, HS3ST3B1, HS6ST2, HSF1, HSP90AA1, HSPA4, HSPA5, HSPB1, HSPB2, HTN1, ID1, ID2, IDH1, IDH2, IFT88, IGF1, IGF1R, IGFBP3, IGFBP7, IGSF8, IKBKG, IL11, IL17A, IL17RD, IL18, IL1B, IL22, IL23A, IL27, IL4, IL6, IL6R, ILK, IMP3, ING4, INPP4B, IRF6, IRF8, IRGM, IRS1, IRS2, ISG15, ITCH, ITGA2, ITGA3, ITGA5, ITGA6, ITGB1, ITGB3, ITGB4, ITGB6, JAG1, JAG2, JAK2, JAK3, JARID2, JUN, JUNB, KAT2B, KAT8, KCNH1, KCNN4, KDM1A, KDM3A, KDM4B, KDM5A, KDM5B, KDM6A, KDM6B, KDR, KHDRBS1, KIF5B, KIT, KL, KLF17, KLF4, KLF5, KLF6, KLF8, KLK6, KMT5A, KRAS, KRT17, KRT18, KRT19, KRT7, KRT8, L1CAM, LAMA1, LAMA5, LAMC2, LASP1, LATS1, LCN2, LEF1, LEFTY1, LEP, LETMD1, LGALS1, LGALS3, LGALS9, LGR4, LGR5, LHX2, LIF, LIMA1, LIMS1, LIN28A, LMNA, LMNB1, LOX, LOXL2, LOXL3, LRG1, LRIG1, LRP6, LRRFIP1, LTBP1, LYN, LYPD3, MACC1, MAD2L2, MAGEC2, MAGED1, MAP2K1, MAP3K3, MAP3K4, MAP3K7, MAP4K4, MAPK1, MAPK14, MAPK3, MAPK7, MAPK8, MARVELD1, MARVELD3, MBD3, MCAM, MCL1, MCRIP1, MDK, MDM2, MDM4, MED28, MEF2D, MET, MGAT3, MGLL, MICA, MICAL2, MICALL2, MITF, MLLT3, MMD, MMP1, MMP11, MMP13, MMP14, MMP19, MMP2, MMP3, MMP7, MMP8, MMP9, MRC2, MRTFA, MRTFB, MSI2, MSLN, MSN, MST1R, MSX2, MTA1, MTA3, MTDH, MTHFD2, MTOR, MTUS1, MUC1, MUC16, MUC2, MUC4, MYB, MYBL2, MYC, MYCN, MYD88, MYL2, MZF1, NAMPT, NANOG, NANOS3, NCOA3, NCSTN, NDRG1, NDRG2, NEDD4L, NES, NEUROG3, NF1, NFIC, NFIL3, NFKB1, NFKBIA, NHERF1, NKX3-2, NKX6-1, NLRP3, NME1, NMI, NODAL, NOG, NOTCH1, NOTCH2, NOTCH3, NOTCH4, NOX1, NPPA, NR1H3, NR1I2, NR2C2, NR2F2, NR4A1, NR5A2, NREP, NRP1, NRP2, NTN1, NTN4, NTRK2, NTRK3, NUAK1, NUBPL, NUCB2, NUCLEOLIN, NUMB, OCLN, OLA1, ONECUT2, OPRM1, OSM, OVOL2, P2RY2, PADI4, PAG1, PAK1, PAK4, PAK5, PAQR3, PARD3, PARD6A, PARP1, PAWR, PAX2, PBX3, PBXIP1, PCBP1, PCDH9, PCGF2, PCMT1, PCSK1, PDCD1, PDCD4, PDCD6IP, PDE4A, PDGFB, PDGFD, PDGFRB, PDPN, PEAK1, PEBP1, PEBP4, PEG10, PFN2, PGF, PGRMC1, PHLDA1, PHLDA2, PIK3CA, PIK3R1, PIK3R3, PIM2, PIN1, PITPNM1, PITPNM3, PKD1, PKP3, PLA2G4A, PLAC8, PLAGL2, PLAUR, PLS3, PLXND1, POGLUT1, POMC, POPDC1, POSTN, POU5F1, PPARG, PPARGC1A, PPM1D, PPP1R8, PRDX1, PRKAA1, PRKAA2, PRKCA, PRKCE, PRKCI, PRKCQ, PRMT1, PROKR1, PROM1, PROP1, PROX1, PRRX1, PRRX2, PRSS8, PRUNE1, PSME3, PSTPIP1, PTEN, PTGS2, PTHLH, PTK2, PTN, PTP4A2, PTP4A3, PTPA, PTPN11, PTPN14, PTPN6, PTPRZ1, PTX3, QKI, RAB22A, RAB43, RAC1, RACK1, RAF1, RASA1, RASAL2, RASSF1, RB1, RBFOX3, RBM8A, RBP2, RDX, RELA, REPIN1, RGCC, RGS3, RHOA, RHOB, RHOC, RHOG, RNF111, RNF8, RNH1, ROCK1, ROCK2, ROR1, ROR2, RORC, ROS1, RPL22L1, RPS6KB1, RUNX1, RUNX2, RUNX3, S100A2, S100A4, S100A6, S100A8, S100A9, S100P, SALL1, SALL4, SATB1, SATB2, SCEL, SCIN, SCRIB, SCUBE2, SCUBE3, SDC1, SDC2, SEMA3E, SEMA4A, SEMA4C, SEMA7A, SENP1, SENP2, SERPINB4, SERPINE1, SERPINF1, SERPINI1, SETD7, SETDB1, SFRP2, SFTPC, SHC1, SHH, SIAH1, SIAH2, SIM2, SIN3A, SIRT1, SIRT3, SIX1, SKI, SKIL, SKP1, SKP2, SLC2A1, SLC30A7, SLC39A6, SLIT3, SMAD2, SMAD3, SMAD4, SMAD7, SMAD9, SMC1A, SMC3, SMURF2, SNAI1, SNAI2, SNW1, SOCS3, SOD2, SON, SOX17, SOX2, SOX3, SOX4, SOX5, SOX9, SP1, SPARC, SPDEF, SPHK1, SPOCK1, SPOP, SPP1, SPRR2A, SPRY1, SPRY2, SPZ1, SQSTM1, SRC, SREBF1, SRF, SRI, ST14, ST6GAL1, ST8SIA1, STAT1, STAT3, STAT5A, STAT5B, STC2, STIM1, STIM2, STK11, STK26, STK33, SUFU, SUZ12, TAB1, TACC3, TBK1, TBL1XR1, TBX2, TBX20, TBX3, TBXT, TCF21, TCF3, TCF4, TCF7, TEAD1, TEAD2, TERT, TET1, TET3, TFCP2, TFDP3, TGFA, TGFB1I1, TGFB2, TGFB3, TGFBR1, TGFBR2, TGFBR3, TGM2, THBD, TIAM1, TIMELESS, TIMP1, TIMP2, TIMP3, TIPE2, TJP1, TLE1, TLE4, TLN1, TLR4, TM4SF5, TMPRSS4, TNC, TNF, TNFRSF11A, TNFSF10, TNFSF11, TNFSF12, TNFSF15, TNS1, TNXB, TP53, TP53BP1, TP53BP2, TP53INP1, TP63, TP73, TPBG, TRAP1, TRIM11, TRIM16, TRIM28, TRIM33, TRIM37, TRIM62, TRPC5, TRPM8, TRPS1, TSC1, TSC2, TUFM, TUFT1, TWIST1, TWIST2, TXN, TXN2, TXNIP, TYMS, TYRO3, UBE3C, UBR5, UCHL3, UCP2, UHRF1, UHRF2, UIMC1, USP22, USP9X, VANGL1, VASH2, VCAN, VCP, VDR, VEGFA, VGLL4, VHL, VIM, VSIG4, VSNL1, VTN, VWCE, WASF3, WNT1, WNT11, WNT3A, WNT5A, WNT5B, WNT6, WT1, WWOX, WWTR1, XBP1, XRN2, YAP1, YBX1, YPEL3, YWHAG, YWHAZ, YY1, ZBTB33, ZEB1, ZEB2, ZFP36, ZFYVE9, ZMYND8, ZNF143, ZNF217, ZNF746, ZYX
Column: mmc3.xlsx-Sheet1-TGFB1

Paper: PMC10915575
